Source: Rummagene, which extracts columns of genes from supplementary tables. Genes are given as human symbols even where the study used another organism, and not in the table's order.

Genes (50): BLM, CCL18, CCL3, CCR2, CNBP, CRLF2, DDRGK1, F2RL3, HAUS8, HAVCR2, ITCH, ITGB1BP1, KLF10, LLPH, MGAM, MTSS2, NOD2, PSMF1, PTPRC, RAG1, RARB, RFC2, RFXAP, RIMS2, RNF112, RPS26, RPS5, SCARF2, SHC1, SLC12A2, SLC2A3, SNCA, SOCS3, SOX14, SRR, SSTR1, STRADA, TBL1XR1, TBX1, TGFBR3, THY1, TLL2, TNFRSF1A, TYROBP, UBA52, UPF3B, VEGFC, XCL1, YWHAE, ZSWIM6
Column: bt-30-1-98-supple2.xlsx-GO_BP-Unnamed_1327

Genes (51): ACTB, ADGRV1, ARRDC1, CCL17, CCL19, CD1D, CNOT8, CX3CL1, CXCL12, DDR1, E2F8, EZR, FXR2, IFIH1, LYPD8, MAP2K4, MBOAT4, MIEN1, MTMR9, NAF1, NME5, NOG, NPVF, PTPRJ, RAG2, RARG, RFC3, RPS27, RRAGC, RSPO3, SEMA5A, SERPINB12, SERPING1, SFTPA2, SHTN1, SLC16A1, SLC3A1, SNCG, SSTR2, TBX3, TH, TIA1, TIAM1, TNFRSF1B, UBB, UCN, UCN2, ULK2, UPF3A, YWHAH, ZNF12
Column: bt-30-1-98-supple2.xlsx-GO_BP-Unnamed_1328

Genes (50): BMPR1A, BPIFB1, CA2, CARD9, CCL19, CCL20, CCRL2, HDAC10, HNF1B, ITGB1BP1, LRP8, MAGT1, MASTL, MOB1B, NADK, NAPB, NCAPG, NOD2, PDLIM1, PTPN2, PTPRR, RAP1A, RASA1, RFC4, RIT2, RPS27A, RPS6, SDCBP, SEMA3E, SHMT2, SLC2A4, SMO, SNTA1, SPAG9, SSTR3, SYCE1, THBD, TIAL1, TIMP2, TMEM107, TMF1, TNFRSF4, TNR, UBC, UCP2, VIM, VPS4B, WNT3A, ZNF24, ZNF750
Column: bt-30-1-98-supple2.xlsx-GO_BP-Unnamed_1329

Genes (50): ARL6, ATP6V1F, BAG5, BAX, BMP4, BMPR2, BTG2, CACNA1A, CCL21, CD2, CX3CL1, CXCL12, DPEP3, DUOXA1, GPR37L1, HDAC9, IFIH1, IL25, KREMEN1, MAEL, MAPKAPK2, MZF1, P3H1, PLCZ1, RAP1GDS1, RASAL1, RASGRF2, RFC5, RLF, RPS28, RPS6KA1, SEC13, SEMA4G, SFPQ, SLC5A3, SNCA, SPG7, SSTR4, TAAR5, TAOK2, THBS1, TIMP1, TIMP3, TMPRSS2, TP53BP1, TXK, UBE2B, UMPS, VLDLR, ZFHX4
Column: bt-30-1-98-supple2.xlsx-GO_BP-Unnamed_1330

Genes (49): ACVR2B, BAG2, BNIP2, C7, CACNA1B, CARF, CCL22, CD14, CLEC3B, CTDSP1, CXCR4, DTNBP1, DUSP21, FAM161A, FIBP, FNDC4, GPRC5A, IFT140, ITGB1BP1, LHX5, MMP23B, MPPE1, NCK2, NR1H2, P3H1, PYCR3, RB1, RFX2, RLN2, RPL23, RPS29, SART1, SDC2, SETMAR, SFRP1, SNAI2, SPINK1, SPTBN4, SSTR5, STBD1, TCF7, TIMP2, TLR3, TPT1, TRAPPC2, TSPO, UCN, VTN, ZNF85
Column: bt-30-1-98-supple2.xlsx-GO_BP-Unnamed_1331

Genes (50): ACVR1B, ARHGEF1, ARID4A, BCL3, BMP5, BRSK1, CACNA1C, CACTIN, CASP8, CCL23, DNAJC1, FZD5, GCM1, GPATCH3, GPR55, KDM8, KIF3B, KLF10, KLF4, MLST8, PGLYRP1, PHACTR4, PLXNA4, PPP1R1B, PTPN6, RFX3, RPS6KA3, RTKN, S1PR2, SDCBP, SEC22B, SELP, SEMA4A, SFPQ, SOD1, SRI, TCF7L2, TIMP3, TLR4, TNF, TRAF2, TYRO3, UCP2, USF2, USP46, WFS1, ZDHHC11B, ZFP36L1, ZNF536, ZNF91
Column: bt-30-1-98-supple2.xlsx-GO_BP-Unnamed_1332

Genes (48): ABLIM2, ABRAXAS1, ACOD1, ANXA8, BCL2, BMP2, BTG1, C4BPA, CACNA1D, CBFA2T2, CCL24, CD28, CD3E, CHP2, CLIP1, CXCL12, DDO, DDRGK1, FAM110C, GTPBP1, HRH4, KDM6A, NREP, PTPN11, RFX4, RPS6KB1, S1PR2, SEMA3B, SEMG1, SFRP1, SFRP2, SLC6A6, SLITRK6, SNPH, SNX6, SOCS6, SORL1, SSTR4, STAT1, TIAM1, TIMP4, TNF, TNFAIP1, TNFSF18, VCL, WNT1, ZBTB35, ZNF613
Column: bt-30-1-98-supple2.xlsx-GO_BP-Unnamed_1333

Genes (48): ACVR2B, ASAH2B, BCL2A1, BFSP2, BTK, CACNA1E, CCL25, CUL4B, DGKI, F2RL3, GPBP1L1, KLF4, LZTS3, MANF, MLST8, NCF1, NEXN, NKX2-1, NLRC5, NR1D1, NUP85, PKDCC, PRDM1, RAP2C, RECQL5, RFX5, RPS6KB2, RTN2, SCX, SEC13, SFRP2, SFRP4, SKP1, SMO, SOS1, STAC, STAT3, TIE1, TNFAIP3, TRIP4, TRPV4, TSC1, TSPYL2, TYROBP, VCP, WNT5A, YBX3, ZNF136
Column: bt-30-1-98-supple2.xlsx-GO_BP-Unnamed_1334

Genes (50): ABCG5, ALOXE3, BLOC1S5, BMP6, BOC, BOK, C8A, CASP9, CD19, CD22, CLOCK, CUL3, GLP2R, IST1, LPAR2, MAP4K2, METRN, NANOG, NEURL1, PAQR8, POMK, PTPRA, RAD21L1, RECQL4, RELA, RFXAP, RNASEL, RNF8, RPS7, RYR2, SEC14L1, SEMG2, SFRP4, SLC26A6, SLC30A1, SNAI1, SRSF6, STAT5A, STC1, TCP1, TIMP1, TLR2, TNFRSF1A, TNFRSF1B, TSC2, VDAC1, VDR, WNT7A, XCL1, ZNF140
Column: bt-30-1-98-supple2.xlsx-GO_BP-Unnamed_1335

Genes (51): ABCG8, ARHGEF2, BDNF, BRSK1, C4BPB, CACNA1F, CD44, CER1, COL25A1, CRIPTO, CUL7, CX3CL1, DPF2, FOXL2, FSCN1, IL33, KAT6A, KLF4, MCCC2, MYADM, PCGF2, PLXNA4, PRDM15, PTPRC, RAC1, RBP1, RGPD3, RIT2, RNF4, RPL23, RPS8, SECISBP2, SH3BGR, SKP2, SLC7A2, SLF1, SOX17, STAT5B, STIM1, SYDE1, TENT4B, TIMP4, TLR4, TNN, TNP1, TP53, TP53INP1, UBA52, VDAC3, VEGFA, WNT7B
Column: bt-30-1-98-supple2.xlsx-GO_BP-Unnamed_1336

Genes (50): ACTC1, BLM, CD3E, CD4, CER1, CHAC1, CXCR5, FIGNL1, GTF3C4, JADE1, JPH4, NFKBIZ, NR2E1, PARD6B, PTPRF, RAB17, RAC2, RBP4, REST, RIMBP3, RLF, RNF14, RNF6, ROCK2, RPS9, S100A10, SART1, SDC4, SH3BGRL, SLAMF1, SLC30A2, SLC7A4, SLIT1, SLIT2, SPTA1, STAT6, STK24, STX1A, TLR2, TNP2, TP73, TSG101, UBB, VEGFB, VGF, WNT11, XPR1, ZBTB16, ZEB2, ZNF335
Column: bt-30-1-98-supple2.xlsx-GO_BP-Unnamed_1337

Genes (51): BCL2, BCL3, BOC, C1R, C5, CD5, CENPK, CLDN5, DMRTA2, DNAJA3, GAB2, GPR50, GRHL2, KIRREL3, MBOAT7, MOK, MYOCD, NCF1, NIF3L1, NKX6-2, PLEKHA3, PRDX2, PSMF1, PTPRG, RASSF10, RET, RHBDF1, RNF135, RNF7, RPS10, SCP2, SDCBP, SECTM1, SH3BP2, SLC16A1, SLC30A3, SLIT2, SOD2, SRC, SRSF5, STK3, STXBP1, TAOK2, TLR4, TPD52L1, TUBGCP6, UBC, VEGFC, VIP, XDH, ZNF148
Column: bt-30-1-98-supple2.xlsx-GO_BP-Unnamed_1338

Genes (50): ABCC8, ACP4, ALX4, BCL2L1, BICD1, BTBD18, C3, C8B, CD1C, CDHR1, CLEC3B, CSRNP3, DUSP21, FA2H, FARP2, GPBP1L1, GPR37L1, ISG15, ITSN1, MYADM, MYOCD, NOD2, NTNG2, NUDT16L1, PRDM16, PTPRJ, RAF1, REG1A, RPS11, SELP, SH3GL3, SLC17A1, SLC22A16, SLC30A4, SORD, SPAG11A, SREBF1, SRRM4, STK4, TBCK, TMBIM6, TMEM108, TNF, TP53, TULP3, VGF, VIPR2, XPO4, XRCC5, ZNF154
Column: bt-30-1-98-supple2.xlsx-GO_BP-Unnamed_1339

Genes (51): ADAMTS1, AKT1S1, ARHGAP18, AZI2, BID, C1S, CACNA1S, CCNB3, CD1D, EBF2, EZR, GOLPH3, GUF1, HSP90B1, IRX3, KIAA0319, KIF9, KL, MAGI1, MAP3K13, NHERF1, NR4A3, PTPRK, RALB, RFPL1, RNASEL, RPS12, SEMA3F, SFTPA1, SFTPD, SHB, SKIC3, SLC34A1, SLITRK2, SORL1, SRF, STK11, SURF1, TAAR2, TEK, TNF, TNFAIP3, TRAK2, TRPV1, TTBK1, TWIST1, UBE2D1, UPF1, YES1, ZNF157, ZNF335
Column: bt-30-1-98-supple2.xlsx-GO_BP-Unnamed_1340

Genes (48): ADIPOQ, BCL2L2, BCL9, BHLHE41, BLM, BMP6, BRAF, BSND, C2, CABS1, CD2, CD6, DMRTC2, GJA10, GOLGA8N, LRIG2, MYPN, NCK2, PBLD, PIRT, PTGES2, PTPRM, PTTG1IP, RAP1A, RFC1, RNF4, RPS13, SDCBP, SET, SHC1, SHH, SLC19A1, SMN1, SOCS5, SOS1, STRN, TERT, TNFRSF1B, TNFSF4, TP53, TRAF2, UBE2D2, VAMP2, VIP, VPS4B, VSNL1, ZNF174, ZNF804A
Column: bt-30-1-98-supple2.xlsx-GO_BP-Unnamed_1341

Genes (51): ADGRG1, ATG3, ATL2, BCL3, CACNA2D1, CARD11, CCR2, CLSPN, DAGLA, DLG5, ELOVL5, HTRA3, IL21, LGR5, LST1, MACROH2A1, MAGI2, MYLK3, PLAA, PPP1R9B, PTPRO, RAX2, RELL1, RFC2, ROBO1, RPS14, RRAGC, SDC3, SHH, SHOX2, SLC25A1, SLC7A2, SMN2, SMOC1, SOX1, STX3, SYCE3, SYNGR1, TFAP2A, TP53, TPP2, TPR, TRAF6, TRIM21, TRPV1, UBE2D3, VAMP7, VIPAS39, ZC3H12A, ZFYVE9, ZNF175
Column: bt-30-1-98-supple2.xlsx-GO_BP-Unnamed_1342

Genes (50): ARHGEF2, BCL6, C8G, CACNB1, CCNI2, CD3D, CEP41, DYRK3, FTMT, GALR3, GPR55, IL32, LPXN, MAP3K12, MUL1, NAA15, NAPB, NOD2, NR2C1, NUCKS1, PIAS1, PLPPR4, PRDM15, PTPRR, RAP1B, RFC3, RNF6, ROCK1, RPS15, SGK1, SLC11A1, SMO, SMURF2, SNAI2, SOX9, SRSF1, SSBP1, STX4, SYK, TFAP2B, TGFBRAP1, TNFRSF4, TPM1, TPSAB1, TRPC5, UNC119B, VSIR, VSNL1, WNT1, ZNF177
Column: bt-30-1-98-supple2.xlsx-GO_BP-Unnamed_1343

Genes (51): AACS, ACVR2A, ACVRL1, AIMP1, ANAPC1, ATAD1, BABAM2, BAX, BMPR1B, C3, CACNB2, CASTOR2, CHP2, CREB3L2, EDA2R, FIG4, GPR52, HSP90B1, IFT74, LRP8, MAP2K4, NIF3L1, NR2C2, OFD1, P3H1, PLA2G4C, RAP2A, RFC4, RORA, RPS15A, RSAD2, SCG5, SHOX2, SNAP25, SOX10, SRSF5, STAC, SULT2B1, SYAP1, SYT1, SYTL4, SYVN1, TCTN1, TFAP4, TRPC6, TSPYL2, UBE2N, UBE3C, VWF, WNT2, ZSCAN26
Column: bt-30-1-98-supple2.xlsx-GO_BP-Unnamed_1344

Genes (50): ALX4, ARHGAP12, ARHGAP29, ATXN3L, BST1, CACNB3, CARD9, CD4, CEP290, CNTNAP1, CXCR4, CYP4F12, EDEM1, EXO1, GMNC, HSP90B1, KIF20B, LAT2, MAP3K21, NDNF, NEUROD4, P2RY12, PBLD, RAP2B, RECQL5, RFC5, RORB, RPS16, RTN4IP1, RUVBL1, S1PR2, SAV1, SEC13, SEMA4A, SH3GL1, SLPI, SMURF2, SNCA, SP1, SRSF6, STAT3, SYT4, TFDP1, TRAF2, TSC1, TXN, UBE2V1, WASHC5, WNT3, ZNF189
Column: bt-30-1-98-supple2.xlsx-GO_BP-Unnamed_1345

Genes (50): ABCC8, ACTB, ALX4, ARHGAP12, CACNB4, CDC20, CGB7, CHID1, CYP7B1, CYTH3, DST, FIBP, FZD5, GAREM1, GLP2R, GUF1, KIF13A, LHX3, MAD2L1BP, MOSMO, MTDH, NECTIN1, NIBAN2, NIPSNAP1, PLPP1, PUM1, RARA, RORC, RPS17, SAMSN1, SEMA7A, SFPQ, SFRP1, SFSWAP, SH3GL2, SH3TC2, SIAH1, SMPD1, SNRPB, SPIRE2, STIM1, SUMO1, SYT5, TFDP2, TRAF2, TRAF6, TRH, TSC2, WNT5A, ZNF202
Column: bt-30-1-98-supple2.xlsx-GO_BP-Unnamed_1346

Genes (52): AIM2, ARHGAP44, BCL9, BLM, BMP1, BTC, C15orf62, C9, CACNG1, CD3E, CUL4A, CXCL16, CYTH1, DHX34, ELL3, FAT4, HTRA3, KCNAB2, LINGO1, MAPKAPK3, NAA35, NCOR1, NEK4, NHERF1, NTN1, PLPP3, RARRES2, RHAG, RNF113A, RPL5, RPS18, SCGB3A1, SEL1L, SFRP1, SFRP2, SH3GL3, SIAH1, SIAH2, SMO, SMS, SNRPD1, SP100, TACR2, TGFB1, TRAF3, TRH, TRPM2, TSG101, TYRO3, WNT6, WNT7A, ZNF205
Column: bt-30-1-98-supple2.xlsx-GO_BP-Unnamed_1347

Genes (51): ACOD1, ARHGEF10, C5, CDC42, CDK5RAP3, CEP85, CEP89, CUL1, DGKI, DLG5, DUSP26, GOLPH3, GSTO1, HERPUD1, ITGA8, ITGB1BP1, MAP4K4, MLST8, NMNAT1, NMT2, NOD2, POLR3D, PROK2, PXN, RASA1, RHEB, ROGDI, RORA, RPL11, RPS19, SFRP4, SIX1, SLMAP, SNAI1, SNRPD2, SPARC, STC2, STK3, SYAP1, SYK, TAF7, TGFB2, TRA2B, TRAF6, TRPC3, TSC1, UFD1, VPS16, WNT7A, XBP1, ZNF217
Column: bt-30-1-98-supple2.xlsx-GO_BP-Unnamed_1348

Genes (51): AJUBA, ASPSCR1, BBS2, BMI1, C4A, CD3G, CD9, CDH1, CGB7, CYP7B1, EIF2AK3, FAM110C, GORAB, IKZF4, LIN28A, MAP2K4, MAP4K4, MDC1, MLLT10, NPFF, P2RY12, RAB17, RASA2, RHO, ROBO1, RORB, RPL26, RPS20, SCGB1A1, SHANK3, SHH, SIGLEC1, SKIL, SLC25A20, SNCA, SNRPD3, SNX16, SPN, STK4, TBXT, TCN1, TGFB3, TRPC6, TSC2, TTBK1, TTK, UBA52, USP34, WNT7B, XDH, ZNF224
Column: bt-30-1-98-supple2.xlsx-GO_BP-Unnamed_1349

Genes (50): ADGRG1, AKAP6, ARHGEF6, BCL6, BMP2, C4B, CARD9, CDKL5, CEP135, CEP19, FASTKD3, FZD3, GPRASP1, HOMER3, IKZF5, IL33R, IL38, JAM2, KCNAB1, LEFTY2, LRRC4, MICAL1, MRPL12, NCOA4, NOG, OPN4, RASGRF1, ROBO2, RORC, RPS21, SFRP2, SKI, SNCA, SNRPE, SOAT1, SPOCK1, SRSF6, TAC1, TCN2, TP63, TRPM2, TSHB, TTN, UBB, UNG, WNT8A, XRCC5, YTHDC2, ZFHX2, ZP3
Column: bt-30-1-98-supple2.xlsx-GO_BP-Unnamed_1350

Genes (49): ADAM17, AHNAK, AKR1C3, ARV1, BNIP3, BTK, C5AR1, CA2, CARD14, CD4, CD81, CNTNAP1, CREB3L3, DCLRE1B, HOMER2, LRP8, MARF1, MICALL2, NDRG4, NR1H2, NUMBL, OVOL2, P3H1, PROK2, RASAL2, RASGRF2, ROCK1, ROCK2, RPL5, RPS23, RPS3, RTP4, SDHAF1, SFRP5, SKIL, SNRPF, SOCS6, SOD1, SOX17, SRC, STK10, TANC1, TET1, TGFBR1, TSC1, TSG101, TSHR, UBC, WNT8B
Column: bt-30-1-98-supple2.xlsx-GO_BP-Unnamed_1351

Genes (51): ARHGEF28, BBS4, BMP2, BTG2, CA9, CACNA2D2, CD36, CD5, CD83, CLMN, CROCC, ECEL1, EIF4A3, ENC1, EPC1, KLF9, MAPKAP1, MOAP1, NABP1, NCOA1, NFKBIZ, P2RY12, PIAS1, PICK1, RAE1, RB1, ROCK2, RPL10, RPL26, RPS24, RPS4X, SET, SLBP, SLC1A1, SMAP1, SNRPG, SOD1, SORD, SRF, STK11, TGM2, TMBIM6, TMEM38A, TSC2, TSHB, TUB, TWIST1, UBE2B, VAV1, WIPF3, WNT10B
Column: bt-30-1-98-supple2.xlsx-GO_BP-Unnamed_1352

Genes (51): ARHGAP9, BMP4, BNIP3L, BRAF, CACNA1A, CAPN5, CDC14A, DEFA1B, DERL1, DUSP26, ESPL1, FBXO31, HOMER3, HRH4, IL17RC, ITGA8, KLF4, KLF5, MAPK8IP1, MRPL12, NDRG4, ONECUT2, PDE5A, PDLIM7, POLR1E, RASSF10, RNF144A, RPL11, RPS25, RPS6KA1, SCARB1, SELENOK, SFRP1, SNX1, SORL1, STIL, STX4, TF, THBS1, TMBIM1, TNFRSF17, TNFRSF4, TRIR, TRPM8, TSHR, UBE2G2, USP46, VAPA, VAV2, WNT11, ZKSCAN3
Column: bt-30-1-98-supple2.xlsx-GO_BP-Unnamed_1353

Genes (50): ABCC8, AKAP5, ARAP3, ASPSCR1, BMP5, C5AR1, CACNA1B, CD22, CD6, CEP57, DDX54, DNAI2, DYNLL1, GDF15, GPR37L1, HDAC11, HOMER2, LOC102724197, MLST8, ONECUT2, OR6A2, PABPC1L, PHF23, PINK1, PRAMEF33, RNF40, RORA, RPL26, RPS26, RPS4X, RPS6KA3, RRAGC, SCNM1, SEMA7A, SINHCAF, SIPA1, SLC30A5, SNX2, SP1, SP100, SST, TAL1, TFR2, TRPV4, TSPO, TTC3, TXN, UCHL1, VCAM1, WNT2B
Column: bt-30-1-98-supple2.xlsx-GO_BP-Unnamed_1354

Genes (50): ADTRP, AHNAK, ATCAY, BAG4, BAG6, C5, CACNA1C, CBL, CCND1, CTIF, DEFA1B, DLG5, HOMER1, ITSN1, LIN7B, MAGED1, METTL16, NDRG4, PDZD7, PRAMEF19, PRM3, PSMF1, RAB11FIP3, RP1, RPS27, RPS3, RPS6KA1, RPS6KB1, S1PR2, SFRP2, SH3BGR, SKIC8, SKP2, SLC25A12, SLC6A3, SOD1, SPN, SPR, SSTR4, TBX1, TFRC, THRA, TMEM109, TNFSF4, UBA52, UCN, VAMP3, VEGFA, WNT9A, XCL2
Column: bt-30-1-98-supple2.xlsx-GO_BP-Unnamed_1355

Genes (51): ACVR2B, ANXA8L1, ARHGEF6, ATAT1, ATP6V1G1, BCL2, BNIP3L, BPHL, C17orf75, CACNA1D, CASTOR2, CD7, CSRP3, DDX39B, DNAH11, ERI3, FBF1, FTO, HAVCR2, KEAP1, KNTC1, NPFF, NSD1, PRAMEF20, RAB1A, RPA1, RPH3AL, RPS27A, RPS3A, RPS6KA3, RPS6KB2, SH3GL2, SHC1, SIX3, SLA, SLC25A23, SLC26A6, SPP1, SRGAP2C, STAT3, STXBP5L, SYK, TAOK2, TBX2, TG, TIA1, TUFM, UBB, UCP2, VEGFB, WNT9B
Column: bt-30-1-98-supple2.xlsx-GO_BP-Unnamed_1356

Genes (51): ADAM17, ADAM19, BCAR1, BMP6, BPI, CACNA1E, CBLN1, CCP110, CD83, CD8A, CUL7, DDX54, DERL1, FBH1, FOSL1, GDF15, GGTLC3, IRX1, ITGBL1, LOC102724197, MRPL41, NELFE, NXN, PICK1, PINK1, RAB13, REN, RPA2, RPS28, RPS6, RPS6KB1, RPS7, SBK2, SEMA6D, SFPQ, SH3GL3, SHANK3, SLAMF1, SORL1, SQLE, STAT5A, STXBP5L, TBX5, TGFB1, TIAM1, TSPY2, TYMS, UBC, UFD1, VEGFC, YWHAG
Column: bt-30-1-98-supple2.xlsx-GO_BP-Unnamed_1357

Genes (49): ACOD1, AKNA, AKTIP, BIRC7, CAMK1, DNAH11, DST, EZR, GAREM1, GMFG, GORASP1, GPR157, KLF4, LITAF, LRTM2, MFHAS1, NELFE, NR1D1, NR1H2, NRXN3, PCLAF, PPP1R15B, RAC1, REEP1, RET, RGP1, ROCK2, RPA3, RPS29, RPS6KA1, RPS6KB2, RPS9, SKIL, SLC1A3, SLC30A1, SLC39A7, SRC, SRSF1, STAT5B, TAF1, TBX3, THBS1, TIMP1, TNFSF10, TNFSF4, TSEN34, UBE2B, USP17L24, YWHAH
Column: bt-30-1-98-supple2.xlsx-GO_BP-Unnamed_1358

Genes (50): ADAM21, ADIPOQ, AKAP5, B4GALT2, BHLHE41, BMP2, CA2, CASTOR2, CCNI2, CD40, CD8B, CDK1, DLGAP5, GDF15, GDF3, MEAF6, MICALL1, NOC4L, NOX5, OLFM2, PBX4, RAC2, RNF128, RPE65, RPS27A, RPS6KA2, RPS9, RRBP1, RTN4R, SHH, SLC1A2, SLC8A1, SP100, SRD5A1, SRPK1, SRSF2, STC1, TAF12, TIMP3, TRIM27, TRIM46, TSPO, TYRP1, UBASH3B, UBE2N, USF1, USP17L5, VPS16, VTN, ZP3
Column: bt-30-1-98-supple2.xlsx-GO_BP-Unnamed_1359

Genes (49): ADAM20, AJUBA, B4GALT5, BCR, BMP3, C1QBP, CA7, CBR3, CD38, CD40LG, CD9, CDKL5, CKAP5, CLOCK, DDR1, DOCK7, FGF23, LRIG2, MAIP1, MAP3K7, METTL16, MUL1, NKAP, NR4A3, NRXN1, RAC3, RGS2, RPH3AL, RPS27A, RPS6KA3, RREB1, RXRA, SETSIP, SHC1, SHOX2, SIAH1, SKP1, SLC9A1, SPAST, SRD5A2, SRPK2, SRSF3, THRSP, TXN, UBA52, UBE2V1, VDAC2, WAS, WNK1
Column: bt-30-1-98-supple2.xlsx-GO_BP-Unnamed_1360

Genes (50): ADAM18, ADIPOR2, AKR1D1, ASXL3, BAG5, BMP7, CACNA1A, CALCA, CD14, CD44, CDC73, CEP290, CREB3L2, CRTC3, ENTPD2, FTO, GORASP1, IST1, KNDC1, NRXN2, PARG, PSMD6, RAB17, RAF1, RGS3, RGS9, RPS6, RPS6KB1, RREB1, RXRA, SBK2, SKP2, SLC2A1, SLIT2, SPG7, STK10, TAL1, TCF7, THY1, TLE1, TRIM21, TVP23A, TYMS, UBA52, UBB, UCHL1, VHL, VPS9D1, WIPF1, WNK1
Column: bt-30-1-98-supple2.xlsx-GO_BP-Unnamed_1361

Genes (50): ACD, ADAM15, AIMP2, AREL1, BCAR1, BMP4, BRCA1, CACNA1B, CACNB2, CARTPT, CD19, CD27, CFAP74, CPNE6, EPS8L2, EZR, GALR2, GORASP1, IKBKG, KMT2D, LAT2, NR1D1, RALA, RBM15, RGS4, RNF128, RNF14, RPS14, RPS7, RXRA, RXRB, SAT1, SFI1, SHMT1, SLC11A1, SLC2A2, SPG11, SPTA1, SRSF4, STAR, STEAP4, STX4, TBCD, TLR3, TMSB4X, TSLIG2, TYR, UBB, UBC, UCN
Column: bt-30-1-98-supple2.xlsx-GO_BP-Unnamed_1362

Genes (51): ACOD1, ACTB, ACVRL1, ATXN2, BMPR1A, BSG, CACNA1C, CCIN, CDK15, COPS7B, CUL7, DEPTOR, GABBR2, GDF3, KDM7A, LHX3, LRRK1, MYOCD, NADK, NCOR1, NSD2, P2RY12, PAX8, RAP1GAP, RIN1, RPS17, RPS27A, RXRB, RXRG, SAP130, SLC25A22, SLC2A4, SMG7, SMYD3, SOCS6, SPTAN1, SREBF1, SRSF5, STAT1, SYNGAP1, TANC1, TCEA1, TCF7L2, TLR4, TPT1, UBC, UBE2D1, UVRAG, VTN, WDR77, YBX3
Column: bt-30-1-98-supple2.xlsx-GO_BP-Unnamed_1363

Genes (51): AKAP12, ALKBH1, BDKRB2, BMP4, BMPR1B, BST1, CACNA1D, CALCA, CCK, CD28, CD83, CDC20, CDK1, CLOCK, ELL3, FHDC1, GAREM1, IL1R2, INTS3, ISL2, KL, LIN28A, NCOR2, NIPAL2, NMNAT1, NOL12, NR2E1, RAP2A, RHO, RPS19, RXRG, SAFB, SCD, SETD7, SHMT2, SPTB, SREBF2, SRSF6, STAT2, TCF3, TRAF4, TRH, TRIM5, UBA7, UBE2D3, UBE3A, VAV2, WFS1, WNK2, WNT5A, ZEB1
Column: bt-30-1-98-supple2.xlsx-GO_BP-Unnamed_1364

Genes (51): ABCC8, ADIPOQ, AKAP4, ARHGEF5, BGN, BMP4, BMP5, BTG1, CACNA1E, CARTPT, CD44, FZD5, GRAP2, GRK1, HMBOX1, LPIN2, MELK, MS4A1, NADK, NIBAN2, P2RY12, PAN2, PREX2, RAP2B, RBM42, RPS24, RTKN, SAFB, SALL2, SIAH2, SLC22A5, SMYD3, SPTBN1, SRSF7, SSH2, STAR, STAT3, SYNJ1, TCF7L2, TCL1B, TMC5, TMF1, TRPC1, UBE2A, UBE2I, UCN, VCP, WNT1, XBP1, YEATS4, ZCCHC3
Column: bt-30-1-98-supple2.xlsx-GO_BP-Unnamed_1365

Genes (49): ATPAF1, BCL11B, BDKRB1, BHMT, BST2, BTK, C1QA, CALCR, CARTPT, CDK5RAP3, CELSR1, DDX39B, DRC2, GINS1, GUCA1C, HMGA2, KIF14, MCPH1, MICAL1, MTMR2, MUC16, NAPRT, NCF1, PLAA, PRR5L, RARRES2, RIT2, RYR2, SAFB2, SALL1, SALL2, SCG2, SGPL1, SLC30A1, SLC6A4, SLN, SPTBN2, STAT5A, STAT5B, TRPC3, TSLP, UBE2B, UBE2L3, UCP1, VEGFA, WNK4, WNT3, XPO4, XRCC5
Column: bt-30-1-98-supple2.xlsx-GO_BP-Unnamed_1366

Genes (51): AIDA, ALX1, AVPI1, BDKRB2, BDNF, BEND5, BMPR2, CACNA1I, CALCR, CCDC71, CCL3, CCL5, CD47, CDK10, CEP85, CRIPTO, CRTC3, EFHD1, EIF2B4, GOLGA6C, GPHRA, GUCA1C, KIAA0753, LRRC4B, MANF, MS4A3, NRXN1, NTN4, PIAS1, RAPGEF2, RBM8A, RGS6, SALL1, SIL1, SRC, STAT5B, STATH, TCP1, THOC6, TMC7, TNF, TRPC4, UBE2D1, UBE3A, UCP2, VEGFB, WNK3, WNT5A, XCL2, YES1, ZYX
Column: bt-30-1-98-supple2.xlsx-GO_BP-Unnamed_1367

Genes (51): ACTN4, ARHGEF10, BMP6, BMP7, BTC, CACNA1H, CALM1, CAPRIN2, CAV1, CCL19, CCL2, CCL5, CD22, CD27, CEP57, CRIPTO, DEPTOR, EDA2R, EIF2B2, EXOG, LPXN, LRP8, NCOR1, NELFE, P2RY12, PALS1, PLEKHG2, PSMD6, RAB7A, RGS6, RIOX1, RYR1, SIX1, SORT1, SREBF1, STX4, SULT1E1, TEK, THOC5, TNFAIP3, TRPC5, TRPV4, TUSC3, UBE2D2, UCN, UCP3, VEGFC, WNK2, WNT10A, WNT11, ZAP70
Column: bt-30-1-98-supple2.xlsx-GO_BP-Unnamed_1368

Genes (51): ADAMTSL2, ATG3, BMI1, CACNA1G, CACNA2D1, CAV1, CCL21, CCL5, CD101, CD80, CDC73, CX3CL1, DPF3, EIF2B5, ELOVL4, EZR, GNA14, LGR6, MAGI2, MAP3K19, NCOR2, PCYOX1L, PLEKHG2, PRDX2, RASAL3, RNASEL, RYR2, S100A8, SCARF1, SCGB1A1, SH3PXD2A, SIX3, SLC16A1, SLC35E1, SLC6A1, SLC8A2, SMARCD3, SNAP29, SRCIN1, SREBF2, STXBP1, SYK, TBL1XR1, TERT, TNFRSF1A, TRPC6, UBE2D3, UCP1, USP15, XBP1, ZFP36
Column: bt-30-1-98-supple2.xlsx-GO_BP-Unnamed_1369

Genes (49): BCL2, BMP1, CACNB1, CAD, CAMK4, CARS2, CASK, CCL19, CD27, CD86, CDC27, EIF2S2, FASTKD5, FOXP2, HDAC9, HERC1, KLF7, NMNAT1, NR1H2, PPM1F, PRDM1, RAPGEF2, RGS6, RYR3, S100A9, SDC1, SIPA1, SKI, SLC44A4, SLC6A4, SLC8A3, SMO, SRP9, STK33, STXBP2, SULT1A2, SUV39H2, TBXT, TEK, TFAP2A, TNFRSF1B, TRPM2, UBE2E1, UCP2, VLDLR, XDH, ZC3H12A, ZDHHC6, ZNF16
Column: bt-30-1-98-supple2.xlsx-GO_BP-Unnamed_1370

Genes (49): ACVRL1, BRS3, CA2, CACNB2, CCL21, CCNA1, CD28, CENPH, DBF4B, DEPDC5, FNIP1, GLRA3, GNPTAB, GPATCH3, GPRASP1, GPRASP3, HDAC4, LIN28A, NTN1, PHACTR4, PHOX2B, POLR3D, PROK2, RDX, RNASEH2B, S100A8, S100B, SCARF1, SFTPA1, SGCD, SKIL, SLC9A1, SRP14, SRR, STXBP3, TAC1, TAF15, TERF2, TFAP2B, TOP2A, TSC1, UBE2G1, UCP3, UNC5C, USF1, USP3, VRK2, WASHC5, XRCC1
Column: bt-30-1-98-supple2.xlsx-GO_BP-Unnamed_1371

Genes (50): ADGRE5, AIDA, BCAN, BMP2, BMP7, BST1, C1orf35, CACNB3, CAV3, CD28, CDC6, CDK5RAP3, CHP2, CHRNA6, CX3CL1, E2F8, ENDOU, GPHRA, GRAP2, IFT88, MAP4K4, MRPS11, NALF1, RAPGEF2, RET, ROBO1, S100A9, SCG5, SCGB1A1, SCN2A, SLC8B1, SMARCB1, SNAI1, SNRNP25, SOCS5, SRP19, SSNA1, SULT1A1, TACR2, TDRD3, TERT, TFAP4, THRAP3, TP53, UBE2G2, VCAM1, VTN, YWHAB, ZBTB16, ZFYVE16
Column: bt-30-1-98-supple2.xlsx-GO_BP-Unnamed_1372

Genes (48): ADAM17, AIMP2, BMP6, BMP8B, BST2, CACNA1F, CCL2, CCNB1, CD33, CD80, CDC34, CPLANE2, CSRNP2, DDRGK1, EIF4A3, GIT2, GPATCH3, KLHL21, LDLRAD4, LRRC4B, MAFK, NAV2, NDRG4, NR1H2, NR2F2, NUMB, PAX8, PCIF1, PDGFD, PHF14, ROCK1, SAA1, SDC2, SGTA, SKI, SLC15A5, SRP54, ST18, SULT1A3, TFAP4, TNFSF11, TP53BP2, TRIM27, TRPM3, UBE2H, VCP, WARS1, WNT5B
Column: bt-30-1-98-supple2.xlsx-GO_BP-Unnamed_1373

Genes (51): ACSM3, ARHGEF11, BMP2, BMPR1A, BOLL, BRAF, C2CD5, CACNA1I, CACNB4, CALM1, CALR, CCL3, CDC20, CHRFAM7A, CHTF18, DEPDC5, DYNLL1, ITSN1, LBH, NEUROD6, NOX5, ORMDL3, PINK1, PLPP3, PTTG1IP, RBX1, RFX3, ROS1, RTN4R, SDC4, SIGLEC6, SKP1, SLC8A1, SOD1, SULT1C2, SYAP1, TACR1, TET1, TFDP1, TGFA, TP73, TWIST1, UBE2I, USB1, USF1, USP6NL, VAMP7, VDR, WNT1, ZNF668, ZP3
Column: bt-30-1-98-supple2.xlsx-GO_BP-Unnamed_1374

Genes (51): ACTB, ARHGEF17, BCR, BSG, CACNA1H, CAMK2A, CCL5, CD34, CD74, CD80, CD86, CDH1, CHP2, DHX40, ELL, FZD5, IRS2, LRP8, LRRC14, MAGI2, MRPL11, MRPL17, NCAPD2, NDRG4, NR4A3, OC90, PCGF2, PRAMEF1, PRDM16, SCD, SCRN3, SKIC8, SLAMF1, SLC20A1, SLC9A1, SMARCD3, SOCS1, SOD2, SRP68, TACR3, TFF1, TGFB1, TPD52L1, TRPA1, UBE2L3, VCAM1, VGF, VPS16, WNT5A, XCL2, ZFHX4
Column: bt-30-1-98-supple2.xlsx-GO_BP-Unnamed_1375

Genes (50): BGLAP, BMPR1B, CACNB3, CCL19, CD276, CD86, CDC5L, EHMT1, EZR, GORASP1, HERC2, HERPUD1, KALRN, KCNE2, KIF14, LRRC8E, MED25, NCR1, NOS1AP, P2RY14, PCIF1, PINK1, PRAMEF2, PRDM15, RHBDF2, RNASE2, RND2, RNF113A, RPLP1, RTN4R, SDF2, SEMA3B, SHISA7, SLC11A1, SNX3, SON, SOX5, SRP72, SULT2B1, SYK, TBX1, TFRC, TGFB2, THEMIS2, TPT1, TUT7, UBE2N, VAMP8, VDR, WNT7A
Column: bt-30-1-98-supple2.xlsx-GO_BP-Unnamed_1376

Genes (49): ADAMTSL2, BMP3, BMP4, BMPR2, CALB1, CALM2, CCL21, CDC25A, CNTN2, DOCK4, DPF1, FASTKD1, FZD5, HSP90B1, MARCO, MBD2, MOB2, NEUROD6, NPAS3, NSUN3, NTN1, ORAI2, PKD2L1, PXDN, RAB11A, RIC8A, ROCK2, RPS3, SCN1B, SHH, SHISA9, SKP2, SLC16A1, SLC1A1, SOX2, SOX9, SRPRA, SUOX, TAC1, TBC1D4, TGFA, TGFB3, TLE6, TNFSF8, UBE2V2, VGF, VIM, VTCN1, WNT7B
Column: bt-30-1-98-supple2.xlsx-GO_BP-Unnamed_1377

Genes (49): ACD, ACTN2, ADAM17, ARHGAP32, BID, BLM, BMP4, CACNB3, CD33, CD36, CD74, CDC25B, CDC6, FCRL2, GALNT11, GDPD5, GRPEL1, HAND2, HYAL2, MAPKAPK3, MCTP1, MIIP, NCOA3, PDIA2, PRDM16, QTRT2, RPS6KA1, RSPH1, SCN2B, SLAMF1, SLC34A1, SMARCA4, SOX10, SOX4, SRCIN1, SSB, SULT2A1, SUMO1, TAAR5, TBX5, TGFB1, TGFBR1, TRAF1, TRPV1, UBE3A, VIL1, WNT11, ZNF552, ZSWIM4
Column: bt-30-1-98-supple2.xlsx-GO_BP-Unnamed_1378

Genes (49): ACAP1, BMP3, BST1, CALB2, CCDC14, CD34, CDC25C, COLEC11, CX3CL1, EZR, FBXO38, FGF23, GALR2, GSDMD, IFT20, IL1R2, ITM2A, KCNIP4, MRPS14, NAA40, NOL9, NRIP1, ONECUT2, PRDM15, PROK2, RAB11FIP3, RPS6KA2, SCN5A, SKOR2, SLC1A2, SLN, SMARCB1, SOX11, SOX9, SSR1, SUMO1, TACR1, TBXA2R, TGFB1I1, TGFBR2, TRADD, TRAF2, UCN, UMODL1, USP15, VSIR, VSNL1, WNK2, WNT9B
Column: bt-30-1-98-supple2.xlsx-GO_BP-Unnamed_1379

Genes (48): AACS, AKAP6, BIK, BMP5, CAPN3, CAPRIN2, CASTOR1, CCNE1, CDC27, CDKL1, CHST10, CUEDC2, FGF19, GPRASP1, IL27RA, JHY, KREMEN2, LIN28A, MAP3K7, NHERF4, NOD2, NPAS3, PCIF1, PNPT1, PRR7, ROBO1, RPS6KA3, SCG2, SCN7A, SLC1A5, SLC25A16, SLK, SOX11, SP1, SSR2, STMN4, SYK, TBC1D15, TGFB2, THBS1, TRAF3, UCHL1, UCP1, UNC119, VIM, WNK1, WNT1, XDH
Column: bt-30-1-98-supple2.xlsx-GO_BP-Unnamed_1380

Genes (47): AACS, ARID1A, ATG5, BMP4, BMP5, BTD, CALM2, CD36, CD81, CDC34, CDC73, CXCL12, IFT22, IQGAP1, IRF2BPL, LPCAT1, NARS2, NDFIP1, NECAB3, NR1I3, P2RX6, PLCZ1, PVRIG, ROBO2, RPS6KB1, SCARB1, SCN10A, SEMA3B, SLC2A1, SLC6A4, SMO, SMOC2, SNX4, SOX15, SPARC, SSR3, TAP1, TGFB3, THY1, TRAF5, TRIM11, TRPV1, UCHL3, UCP2, WNT2, XRCC5, ZNF536
Column: bt-30-1-98-supple2.xlsx-GO_BP-Unnamed_1381

Genes (48): ATP8B4, BLM, CUL5, DDRGK1, ELMO2, FOXL2, GOLPH3, KCNQ4, LHX4, MAPK8IP1, MYOT, NCF1, NDEL1, NR1H4, NRP2, PICALM, RAB7A, RBX1, RIC3, RIPK1, RIPOR2, RNF26, ROCK1, RPS6KB2, SCARB2, SCNN1A, SFPQ, SLC6A1, SNAP25, SNIP1, SPAST, SRGAP2C, STAR, STARD8, TALDO1, TARBP2, TGFBR1, TIAM1, TRAF6, UCP3, UFD1, USP46, USP5, WNK3, WNT1, WNT3, YES1, ZNF613
Column: bt-30-1-98-supple2.xlsx-GO_BP-Unnamed_1382

Genes (47): AXIN1, BCR, BDKRB1, CALM3, CAMK2B, CCNF, CD36, CDC42, CIDEC, DGKI, DHX58, DOK3, DUSP26, ENTPD1, GAL3ST4, GEMIN7, GPHRA, H3C13, MAGED1, MMS19, NANOG, NOD2, NR1D2, NRP1, RANBP17, RASSF2, RIPK2, SCNN1B, SLC19A3, SLC35A2, SLC6A4, SNCA, SPINT1, SPTBN1, STAT3, TARS1, TBXA2R, TGFBR2, TIMP2, TMEM108, TRIO, USP4, WNK2, WNT2, WNT5A, XYLT1, YWHAB
Column: bt-30-1-98-supple2.xlsx-GO_BP-Unnamed_1383

Genes (47): ATG13, BAG4, BMP5, BMP6, BTG1, CD38, CYREN, EIF4A3, EOMES, FADD, FGFBP1, GDF15, HTR3B, ITM2C, KALRN, KAT6A, LDLRAD4, LHX5, LRRK1, MAP2K4, MMP28, NR1H2, PRAMEF22, PTCD2, REC8, RPL24, RPS27A, SCNN1G, SMO, SNCG, SPN, SRC, STIL, STX1A, SYNGAP1, TAT, TGFBR3, TLR2, TP53AIP1, TSC1, TTYH3, UTRN, WLS, WNT5A, WNT6, XYLT2, ZFP91
Column: bt-30-1-98-supple2.xlsx-GO_BP-Unnamed_1384

Genes (46): AUNIP, BCAR1, BRCA1, BTK, CDH1, CDKL2, CFLAR, CRIPTO, DSN1, EEF1E1, FIGNL1, FXR1, FZD1, H3C13, IRF2BPL, NCF1, PDF, PRAMEF15, RB1CC1, RIOK3, RRAS, SCAMP1, SCO1, SF3A2, SIX1, SLC24A1, SLC44A4, SLC9A1, SLTM, SNAP25, SNTA1, SPP1, STN1, STX3, TBC1D5, TBL1XR1, TBXAS1, TFB2M, TGM1, TLR3, TNIP2, TTPA, UQCRC2, VDAC1, WNT7A, YWHAE
Column: bt-30-1-98-supple2.xlsx-GO_BP-Unnamed_1385

Genes (43): ACTR3C, ACVR1, ALKBH1, BAG6, BDKRB2, BMP6, BMP7, C5AR1, CALM3, CCL1, CD40LG, CUEDC2, DAZAP2, FZD3, FZD4, GDF5, GMFG, HMGA2, LRAT, MACROH2A1, METTL8, NECAB1, PSMD6, RPS6KB1, SFPQ, SFRP1, SIX3, SLC8B1, SNCA, SOD1, SPTBN1, SRPK2, STX4, TCN1, TEK, TGM2, TLR4, TNFRSF11A, USP1, VDAC2, WNT7B, WWC2, YWHAG
Column: bt-30-1-98-supple2.xlsx-GO_BP-Unnamed_1386

Genes (45): ACTN4, BMP7, BMP8B, BNIP3, BNIP3L, CALM1, CARD9, CCK, CCL2, CDK2AP1, CYTIP, DHRS3, ENTPD2, FZD7, GDF3, GEMIN6, GIT2, IL18RAP, LST1, MAGI2, MCTP1, MMS19, PERP, PIF1, PVRIG, RPS19, RYK, SFRP2, SKP1, SLC9A1, SRC, STX5, SYT8, TCN2, TERT, THBS1, TMSB4X, TRIM21, USP17L24, USP9X, VCP, VDAC3, WNT8A, WNT8B, ZNF16
Column: bt-30-1-98-supple2.xlsx-GO_BP-Unnamed_1387

Genes (45): ARHGAP11A, ARHGAP44, BDKRB1, BDNF, BMPR1A, BRCA1, BRCA2, CCL3, CD40, CD44, CDK5R1, CHAC1, DNAJC1, FZD8, GOLPH3, IL36R, LHX5, NR2F2, NR4A3, PICALM, PINK1, PLA2G7, RAB3D, RBFA, REEP6, RELL1, SFRP4, SLC11A1, SLC20A1, SLC2A10, SLC34A1, SOCS3, SOD1, SORL1, STXBP1, TCL1A, TDG, TLE6, TNF, TSPO, USP17L5, VDR, VEGFA, WNT10B, WNT8B
Column: bt-30-1-98-supple2.xlsx-GO_BP-Unnamed_1388

Genes (45): AKAP4, ARHGEF11, BCL2L12, BLM, BMP8B, BMPR1B, CCL5, CD40, CD47, CHST8, CPSF7, EOMES, HDAC3, JADE1, KCNH6, KIF20B, MAP3K12, MFN2, MOB2, PTGES2, REEP1, RNF26, RNF8, RRAS, S100A7, SLC22A1, SNAI2, SOS1, SOX4, SRF, SRSF1, SSTR5, STXBP2, TDO2, TFB2M, TGFB1, THBS4, TNNT2, TWIST1, ULBP3, VHL, VIP, WNT10B, WT1, ZNF703
Column: bt-30-1-98-supple2.xlsx-GO_BP-Unnamed_1389

Genes (45): ACD, ARHGAP25, BEST1, BMPR1A, BMPR2, BOK, BRAF, BRDT, CBLL1, CCK, CCKAR, CCL7, CD53, CELSR1, DDRGK1, FZD1, GALNT17, IFT20, LRP8, MAPKAP1, MOAP1, NKAP, RCC1L, RGP1, RREB1, S100A12, S1PR2, SCX, SFRP1, SLC25A32, SMARCA4, SOS2, SOX13, STYX, TFAP2B, TGFB2, THPO, TNFRSF4, TP53BP1, VIL1, WLS, WNT11, XBP1, ZC3H12A, ZMIZ2
Column: bt-30-1-98-supple2.xlsx-GO_BP-Unnamed_1390

Genes (46): ARHGEF7, ASIC3, BMPR2, CCL8, CDC73, CDK1, CEP290, CLCA2, CTC1, CXCR4, DHX58, FZD4, GLRA3, IER3, ISG15, KLF10, MVP, NOL6, PARP9, PRDX6, PYGO2, RAB1B, RYK, SAA1, SFRP2, SFTPD, SLC7A5, SMARCB1, SMPD1, SNAI2, SOX11, SOX2, SRY, SUPT6H, TENT4B, TFF3, TGFBR1, TMBIM1, TP73, TRPV1, TXN, VTN, WNT9A, YES1, ZC3H14, ZFP36L1
Column: bt-30-1-98-supple2.xlsx-GO_BP-Unnamed_1391

Genes (46): BDNF, CAPRIN2, CCL11, CD40LG, CDC34, FEZ1, FZD5, FZD7, KCTD14, KLHL25, MAPK12, MMP28, MORF4L2, MUL1, MYRF, OLFM2, PPP1R11, PRAMEF14, RAB11FIP1, RPP21, RRAGC, SCX, SESN2, SLC38A1, SLC8B1, SNAI1, SNAI2, SOX4, SP100, SRSF5, STAT3, SYMPK, TET1, TGFBR2, TH, TIAL1, TPD52L1, UPF3B, VAMP1, VNN1, WFS1, WNT9B, YY1, ZEB2, ZFP36L1, ZPR1
Column: bt-30-1-98-supple2.xlsx-GO_BP-Unnamed_1392

Genes (46): BMP4, BOK, BPY2, CACNA2D4, CALM1, CCL13, CD44, CRIPTO, DDX39B, DLK2, EPC1, EPM2AIP1, FOXL2, FZD8, GDF5, LDLRAD4, LRRC61, MAPKAPK3, MRM1, MTMR2, NIPA2, NOD2, NR1H4, PHACTR4, PPM1F, S100A2, SERPINB3, SOCS5, SOD1, SOX17, STAM, STAR, STAT5B, TFAP2D, TGFBR3, TIAM1, TIMELESS, TIPE2, TPM1, TSPO, TYRO3, VAMP2, WFS1, WT1, XK, ZDHHC6
Column: bt-30-1-98-supple2.xlsx-GO_BP-Unnamed_1393

Genes (46): AKIRIN1, BCL10, BICC1, CAPN3, CCL14, CD47, CD58, CDY1, CEACAM1, CPEB4, CPLANE1, CPNE1, DUSP26, FZD9, KDM4A, KREMEN2, MAGI2, MAP2K4, MIXL1, MRPS25, NHERF1, NOL10, NSD1, PLEKHO2, PRDX2, RBX1, S100A7, SMARCB1, SMN1, SOD2, SOX9, SPINK1, STAT1, THBD, TIMP1, TK1, TMEM163, TRAF1, TRAK2, TYROBP, VAMP7, WNT1, XBP1, YWHAE, YWHAG, ZFP36L2
Column: bt-30-1-98-supple2.xlsx-GO_BP-Unnamed_1394

Genes (44): BTBD18, BTRC, CAMK2D, CAPRIN2, CARD9, CCL1, CCL15, CD53, CDC42, DNAJC5, EIF2A, EPM2A, HERC1, NEK4, NLRX1, NRXN3, PDCL3, PICALM, PKMYT1, RAPGEF2, S100A8, SCRT1, SMARCD3, SMN2, SOCS5, SORL1, SOX11, SPP1, STAT3, SYK, TBC1D4, TEK, THBS1, TIMP2, TK2, TRAF2, TRMT2B, UBA52, WNK3, WNT10B, XRCC1, YWHAH, ZKSCAN3, ZNF703
Column: bt-30-1-98-supple2.xlsx-GO_BP-Unnamed_1395

Genes (46): ACVR1B, ALG1L2, AURKA, AXIN1, CA1, CCL19, CCL2, CD63, DDRGK1, ECSCR, ESRP2, ESX1, FOXL2, FUZ, GNA14, HIF3A, MFRP, MUL1, NRXN1, PCBD2, PHOX2B, RIMS2, S100A9, SLC14A2, SLC25A23, SMO, SNAP25, SOS1, SPTBN1, SRCIN1, STAT5A, SYN1, TELO2, TFR2, TKT, TLR2, TRA2B, TRAF5, TSPO, UBB, USP13, VTCN1, WNT9A, XRCC5, ZDHHC11B, ZFP36
Column: bt-30-1-98-supple2.xlsx-GO_BP-Unnamed_1396

Genes (46): AXIN2, CA2, CARD14, CASP3, CCL21, CCL3, CD74, CDC6, CDKL5, CPEB1, FNIP1, HIF3A, IKZF4, NCF1, NRXN2, PCDHGA8, RAB29, RGN, RPF1, S100A12, SET, SIGLEC10, SLC44A4, SLCO5A1, SMPD1, SNAI1, SNCA, SOS2, SPG11, SPP1, SRC, STAT5B, SYP, TGFB1, THAP7, THBS4, TIPE2, TLR2, TLR4, TRAF6, TREML2, UBC, WDR75, XBP1, YES1, ZNF8
Column: bt-30-1-98-supple2.xlsx-GO_BP-Unnamed_1397

Paper: PMC8724844 (part 133 of 138)
